Paper: PMC11499303
Source: Rummagene, which extracts columns of genes from supplementary tables. Genes are given as human symbols even where the study used another organism, and not in the table's order.

Column: 41586_2024_7952_MOESM22_ESM.xlsx-Extended_Data_Fig_6f-Gene
Genes (6): FABP1, AVIL, LGR5, MUC2, CHGA, LYZ

Column: 41586_2024_7952_MOESM23_ESM.xlsx-Extended_Data_Fig_7o-The_expression_of_intestinal_epithelial_lineage_marker_genes
Genes (7): MUC2, BMX, LYZ, LGR5, AVIL, CHGA, FABP1
